Gene lists read by software from the paper's tables and supplementary files (Rummagene). Names were converted to human gene symbols, whatever the organism studied; row order is not kept.

Genes (130): AMBRA1, ARFIP2, ATF4, ATG12, ATG13, ATG14, ATG2A, ATG2B, ATG3, ATG4B, ATG4D, ATG5, ATG7, ATG9A, ATG9B, ATP13A2, ATP5IF1, BCL2L1, BECN1, BNIP3, BNIP3L, CAMKK2, CDC37, CERS1, CISD2, CSNK2A1, CSNK2A2, CSNK2B, CTSK, CTTN, DNM1L, EIF2AK3, FBXL4, FBXO7, FBXW7, FIS1, FOXO3, FUNDC1, FUNDC2, FZD5, GABARAP, GABARAPL1, GABARAPL2, GBA1, GSK3A, HAX1, HDAC6, HIF1A, HK2, HRAS, HTRA2, HTT, HUWE1, JUN, KRAS, LRBA, MAP1LC3A, MAP1LC3B, MAP1LC3B2, MAP1LC3C, MAPK8, MARK2, MFN1, MFN2, MITF, MRAS, MTERF3, MUL1, NRAS, OGT, OPTN, PARK7, PARL, PGAM5, PHB2, PINK1, PRKN, PTGS2, RAB7A, RAB7B, RB1CC1, RELA, RETREG1, RHOT1, RHOT2, RIMOC1, RNF41, RPS27A, RRAS, RRAS2, SLC25A4, SLC25A46, SLC25A5, SNX30, SNX7, SP1, SPATA18, SPATA33, SQSTM1, SRC, SREBF1, SREBF2, TAFAZZIN, TBK1, TFE3, TIGAR, TOMM20, TOMM22, TOMM40, TOMM5, TOMM6, TOMM7, TOMM70, TP53, TSC2, TSPO, UBA52, UBB, UBC, ULK1, ULK2, USP30, USP36, VDAC1, VPS13C, VPS13D, WDR45, WDR45B, WIPI1, WIPI2
Column: 41598_2025_18820_MOESM4_ESM.xls-Supplementary_Table_1-Supplementary_Table_S1_137_mitophagy-related_genes

Paper: PMC12475427
